Source: Rummagene, which extracts columns of genes from supplementary tables. Genes are given as human symbols even where the study used another organism, and not in the table's order.

Genes (13): KRT10, KRT14, KRT16, KRT9, KRT1, KRT17, KRT19, KRT5, KRT4, KRT18, KRT15, KRT7, KRT3
Column: pharmaceuticals-17-01214.nxml-Table_1-K_pneumoniae_Isolates

Paper: PMC11434657
